Paper: PMC12197934
Gene lists read by software from the paper's tables and supplementary files (Rummagene). Names were converted to human gene symbols, whatever the organism studied; row order is not kept.

Column: Supplementaryfile1.docx-4-Genes
Genes (12): ACTB APOE CCL19 CCL2 CXCL12 CXCL14 ERAP2 HLA-A HLA-B HLA-C SFRP2 TNC

Column: Supplementaryfile3.xlsx-Sheet1-Unnamed_2
Genes (25): ACTA2 ADAMDEC1 ADIRF BMP4 CCL11 CCL19 COCH COL4A1 COMP CXCL14 FBLN1 IGFBP2 ITM2A MMP1 MYH11 NR2F2 PCNA PLA2G2A POSTN PTGDS TAGLN THBS1 TUBA1B WIF1 WNT2B

Column: Supplementaryfile3.xlsx-Sheet1-Unnamed_3
Genes (29): ACTA2 ANGPTL7 APCDD1 APOE ASPN C7 CCL19 COL1A1 CPE CRABP1 CXCL12 CXCL8 DCN DKK3 F3 IFI6 MMP3 MYOC NKTR PLAU PRG4 RAN RERGL RGCC RSPO3 SFRP2 SYNPO2 TAGLN TUBA1B

Column: Supplementaryfile3.xlsx-Sheet1-Unnamed_4
Genes (14): APOE BMP4 BMP5 CCL11 CHI3L1 COL4A2 CXCL12 FTH1 IFI27 PDGFRA PI16 PLN TPM1 TUBB

Column: Supplementaryfile3.xlsx-Sheet1-Unnamed_5
Genes (14): BMP4 BMP5 BST2 CCL13 CXCL12 DKK3 GLP2R H2AZ1 HSD17B2 IL6 MMP3 MYH11 MYL9 PXDN

Column: Supplementaryfile3.xlsx-Sheet1-Unnamed_6
Genes (13): APLN BMP4 CXCL12 IGFBP7 IL1R1 LY6E MYLK NET1 RANBP1 SOD2 TCF21 WNT2B WNT5A
